Paper: PMC2655206
Gene lists read by software from the paper's tables and supplementary files (Rummagene). Names were converted to human gene symbols, whatever the organism studied; row order is not kept.

Column: v1.xml-Table_1-Unnamed_2
Genes (11): CHRNB2 CHRNA10 CHRNA7 CHAT CHRNB3 CHRNA6 CHRNA3 CHRNB4 CHRNA4 CHRNA5 CHRNA2

Column: v1.xml-Table_2-Unnamed_2
Genes (23): SETD1A KIF16B CNTRL AHCTF1 MIEF2 EFCAB3 EPDR1 UNC93A UNC5CL MSANTD4 NFASC DIP2A ZNF445 NUDCD1 NALCN GRK7 DNAJC10 ZC3H13 TEKTL1 PHLPP2 FMN1 ZFYVE27 CERS3
